Gene lists read by software from the paper's tables and supplementary files (Rummagene). Names were converted to human gene symbols, whatever the organism studied; row order is not kept.

Genes (123): ACTA1 ACTC1 ACTN2 AGL ALDOA ANKRD1 APOBEC2 ARPP21 ASB5 ATP1B4 ATP2A1 ATP2A2 BIN1 BLCAP C1orf105 CACNA2D1 CACNB1 CACNG1 CAP2 CASQ2 CAV3 CAVIN4 CDKN1A CFL2 CHRNA1 CHRND CKM CLSTN2 COBL COL19A1 COX6A2 CSRP3 CYB5R1 DES DMD EHBP1L1 EIF1AY ENO3 FABP3 FBXO32 FGF7 FLNC FNDC5 FXR1 GAMT HIPK3 HRC HSPB1 HSPB2 HSPB3 JPH1 KATNBL1 LDB3 LMO7 LMOD2 LMOD3 LRRC39 MAP3K7CL MRLN MSTN MYBPC1 MYBPC2 MYBPH MYH3 MYH8 MYL1 MYL11 MYL4 MYL5 MYL6B MYOG MYOM1 MYOM3 MYOT MYOZ1 MYOZ2 NEXN NPNT PDLIM3 PDLIM5 PDLIM7 PFKM PGAM2 PRDX6 RASSF4 RBM24 RGS2 RTN4 RYR1 SBDS SELENOW SETD7 SIX1 SLC25A4 SLN SMPX SMYD1 SRL STAC3 SYNPO2 SYNPO2L TEAD4 TMEM182 TNNC1 TNNC2 TNNI1 TNNI2 TNNT2 TNNT3 TPM1 TPM2 TRDN TRIM55 TRIM63 TTN TUBB6 TXLNB UNC45B WIPF3 XIRP2 YBX1 YBX3 ZNF106
Column: 41467_2022_30968_MOESM10_ESM.xlsx-Cell_type_specific_genes-c1_126_genes
Caption: genes for each cell-type clusters into a set of cell type-specific genes (ranging from 4**7**)  Supplementary Data 7

Genes (98): ABHD2 AGT ALDH9A1 APCDD1 AQP4 ARL4C ARMC3 ATP1A2 ATP1B1 BMP7 C1QTNF5 CA2 CCDC146 CCDC170 CD9 CDH2 CETN2 CFAP126 CFAP144 CFAP210 CFAP276 CFAP43 CFAP70 CFAP90 CIMAP3 CMC2 CNTNAP2 CP CXCL14 CYSTM1 DKK3 DNAAF1 DNAI7 DNALI1 DRC1 DRC9 EDNRB EFEMP1 EFNB3 EPCIP FZD3 GALNT10 GFAP GJA1 GRAMD2B GRM8 HOATZ HSPB8 HTR2C ID3 IGFBP7 ITM2B ITM2C KCNJ13 KIF9 LRRIQ1 METRN MLF1 MORN2 MPC1 MRPS6 MSI2 MSX1 NFIA NR2F1 NTRK2 OSBPL1A PLAAT3 PLTP PMCH PRNP PSAP PTGDS PTN RSPH1 RSPO2 SLC22A17 SLC5A3 SPA17 SPAG1 SPARCL1 SPATA22 STRIP2 SULF1 SYNE2 TAOK1 TNC TPBG TPD52L1 TPPP3 TRPM3 TTR WLS WNT2B ZFYVE16 ZIC1 ZIC2 ZIC4
Column: 41467_2022_30968_MOESM10_ESM.xlsx-Cell_type_specific_genes-c2_99_genes
Caption: genes for each cell-type clusters into a set of cell type-specific genes (ranging from 4**7**)  Supplementary Data 7

Genes (48): AKAP12 ALCAM CARTPT CDH19 CERT1 CNTN1 COL18A1 COL20A1 CREB5 DBH FGL2 GAL GAS7 GATA2 GATA3 GNAS GPR22 HAND2 ICA1 ISL1 ITIH5 L1CAM LGI4 MPZ NCOA7 OLFML2A PHOX2A PHOX2B PLP1 PMEPA1 PMP22 PRPH RAMP1 RBMS3 RGS4 RGS5 S100A6 SCG5 SLC18A2 SORBS2 SYTL4 TAC3 TFAP2B TH THSD7A TMOD1 ZFHX3 ZNF704
Column: 41467_2022_30968_MOESM10_ESM.xlsx-Cell_type_specific_genes-c3_49_genes
Caption: genes for each cell-type clusters into a set of cell type-specific genes (ranging from 4**7**)  Supplementary Data 7

Genes (112): ADGRG1 APC ARHGAP21 ATAT1 BASP1 BCAN BCL11A BHLHE22 CALM3 CAMKV CELF2 CENPV CHL1 CORO1C CRMP1 CSRP2 CXADR CYRIA DBI DCX DNER DPYSL2 DPYSL3 DYNLL1 ELAVL3 ENC1 ETV1 FABP7 FAM171B FEZ1 FNBP1L FOXG1 FUT9 FXYD6 GDI1 GNAO1 GNPTAB GPM6A GRIA2 GRIN2B HMGCS1 HOPX ID2 IDI1 JPT1 KIAA0408 KIF1A LHX2 LMO3 MAP2 MAPRE2 MAPT MARCKSL1 MEIS2 NCAM1 NCAN NEUROD2 NEUROD6 NFIB NICOL1 NNAT NSG1 NSG2 NTS PEA15 PGM2L1 PKIA PMP2 POU3F2 POU3F3 PPP2R2B PRKACB PTPRZ1 RAB31 ROBO2 RTN1 RTN3 SCD SCRG1 SCRN1 SEPTIN11 SEPTIN3 SLA SLC1A2 SLC1A3 SMS SOX11 SOX4 SOX9 SPECC1 SRI STMN1 SYT11 TMEM132B TMSB15A TRIM2 TRIM9 TSPAN7 TTC9B TUBA1A TUBA1B TUBB TUBB2A TUBB2B VAMP2 WASF1 WDR47 YWHAE YWHAG YWHAH YWHAZ ZBTB18
Column: 41467_2022_30968_MOESM10_ESM.xlsx-Cell_type_specific_genes-c4_118_genes
Caption: genes for each cell-type clusters into a set of cell type-specific genes (ranging from 4**7**)  Supplementary Data 7

Genes (76): AIPL1 AMER2 ANK3 APLP1 ATP1A3 ATP2B1 BAZ2B BTBD8 CABP5 CADM2 CADPS CCDC181 CELF4 CPLX4 CRABP1 CRX DAAM1 DACH1 DAPL1 DCT ENO2 EPB41 FAM161A FSTL5 GADD45G GNB3 GNGT1 GNGT2 H3-3B IMPG1 IMPG2 INA ISOC1 KCNV2 LHX9 MAB21L1 MAK NAPB NCKAP5 NEUROD1 NEUROD4 NLK NRL OLFM1 OPN1SW OTX2 PAX6 PCBP4 PCLO PDC PDE6H PIK3R1 PMEL RCVRN RIMS2 RORB RP1 SCG3 SIX3 SIX6 SNAP25 SPP1 SRRM3 SRRM4 STX3 SYP SYT4 TERF2IP TFPI2 TPD52 TPH1 TULP1 UNC119 VXN WIF1 ZNF326
Column: 41467_2022_30968_MOESM10_ESM.xlsx-Cell_type_specific_genes-c5_78_genes
Caption: genes for each cell-type clusters into a set of cell type-specific genes (ranging from 4**7**)  Supplementary Data 7

Genes (178): ABCB1 ABCC2 ACE2 ACSL5 AFP AGPAT2 AGR2 AGR3 AKR1B10 AKR1C1 AKR1C2 ALDH1A1 ALDOB AMN ANPEP ANXA13 ANXA4 APOA1 APOA2 APOA4 APOB APOC3 ARID3A ASS1 ATP1A1 C19orf33 C1orf115 CCL25 CD68 CDH1 CDH17 CDHR5 CDX2 CEBPA CFI CHP2 CLCA1 CLDN2 CLDN4 CLDN7 CLIC1 CORO2A CPS1 CTSA CTSB CTSV CYBA CYP2W1 CYP3A4 CYP3A5 DDC DGAT1 DHRS7 DMBT1 DPP4 DSC2 DSG2 DSP EDN1 ELF3 EPCAM EPSTI1 ERO1A F2RL1 FABP1 FABP2 FABP6 FAM13A FCGBP FCGRT FGB FXYD3 G0S2 GALNT1 GBP3 GCG GCHFR GCNT1 GIPC2 GLA GLS GNS GPR160 GPX2 GRN GSTA1 GSTA2 GSTO1 HLA-DRB1 HPN HSD17B11 IFI30 INSIG1 KHK KRT13 KRT15 KRT18 KRT19 KRT8 LAMB3 LAMC2 LGALS2 LGALS3 LGALS4 LGMN LPGAT1 LRRC19 MACC1 MARVELD3 MELTF MEP1A MLEC MMP7 MST1 MT1E MT1F MT1G MT1H MT1X MT2A MTTP MUC13 NDRG1 NEU1 NHERF1 NR1H4 OAT OLFM4 PDLIM1 PERP PHGR1 PRSS8 PTPRF PYY QPRT RARRES1 RBP2 REEP6 S100A10 S100A14 S100A9 SAT1 SERPINA1 SERPINB1 SI SLC17A5 SLC20A1 SLC25A5 SLC26A2 SLC39A14 SLC39A5 SLC46A3 SLC5A12 SMIM22 SMIM24 SPINK1 SST ST14 STARD10 SUCLG1 SUCLG2 SULT2A1 TDP2 TENT5A TFF3 TM4SF20 TMC5 TMEM141 TMEM144 TMEM256 TMEM45B TSPAN8 UGDH UGT2A3 USH1C VAMP8 VIL1 ZFP36L2
Column: 41467_2022_30968_MOESM10_ESM.xlsx-Cell_type_specific_genes-c6_178_genes
Caption: genes for each cell-type clusters into a set of cell type-specific genes (ranging from 4**7**)  Supplementary Data 7

Genes (265): ABLIM1 ACKR3 ACTR2 ACVRL1 ADAMTS5 ADGRF5 ADGRL4 ADM AFDN AHNAK AKAP13 ANGPT2 ANGPTL4 ANKRD11 APLN APOLD1 ARHGAP18 ARHGAP25 ARHGAP29 ARHGDIB ARHGEF28 BAX BCAT1 BCL6B BMP2 CAST CAV1 CAV2 CAVIN1 CAVIN2 CCDC85B CD34 CD93 CD99 CDC37 CDC42BPA CDC42EP3 CDH5 CDK17 CFLAR CHST1 CLDN5 CLEC14A CLIC4 COL4A1 COL4A2 CREM CRIM1 CRIP2 CSRP1 CTNNB1 CXCR4 DEPP1 DGKH DIAPH2 DIPK2B DLL4 DOCK4 DOCK6 DOCK9 DUSP1 DUSP6 DYNC1H1 DYSF ECE1 ECSCR EFCAB14 EGFL7 EHD4 EIF3A EIF4G2 ELK3 EMCN EPAS1 ERG ESAM ESM1 ETS1 F2RL3 FAM43A FAM89A FKBP1A FLT1 FMNL3 FNDC3B FRMD4B FSCN1 GAS2L3 GJA4 GMFG GNAI2 GNG11 GPRIN3 GRK5 GRPEL2 GYPC HBEGF HDAC7 HERC1 HIF1A HLA-B HLA-E HOMER3 HOXB7 HSPA12B HSPG2 ICAM2 INHBB INSR IQGAP1 ITGA1 ITGA5 ITGB1 ITPKB ITPRIPL2 ITSN2 JAK1 JCAD JMJD1C KANK3 KCNN3 KDR KIF13B KIF5B KITLG KLF2 KTN1 LAMB1 LAMC1 LAPTM5 LIMS1 LMO2 LOX LPP LUZP1 LYVE1 MACF1 MAP4K4 MAST4 MECOM MGLL MIDN MMP1 MSN MYADM MYCT1 MYH10 MYH9 MYL12A MYL6 MYO10 MYO1B N4BP3 NDST1 NIBAN1 NID1 NIN NOM1 NOTCH1 NOTCH4 NRIP1 NRP1 NUAK1 ODF2L OGFRL1 PCDH12 PDGFB PEAK1 PFN1 PGF PHACTR2 PHF10 PHLDA1 PHLDB2 PLEKHG1 PLK2 PLXND1 PNP PODXL PPFIBP1 PPM1F PPP1R18 PREX2 PRKD2 PRND PRRC2C PRXL2A PTPN12 PTPN14 PTPRM PXDN RAB13 RAI14 RAMP2 RAPGEF5 RASGRP3 RASIP1 RASSF2 RBM25 RFLNB RGCC RGS3 RHOC RHOJ RNASE1 RNF19A ROBO4 ROCK1 ROCK2 RPS6KA2 S100A16 SEC14L1 SEMA6B SFPQ SH2B3 SH3BP5 SH3PXD2A SHANK3 SIPA1L2 SLC12A2 SLC38A1 SLC4A7 SLFN5 SLK SMAD1 SMC4 SMTN SNRK SNX9 SOD2 SOX17 SOX18 SP100 SPTBN1 STAB1 STC1 SULF2 SVIL SVIP TACC1 TCF4 TCIM TGFBR2 THBD TIE1 TIPE1 TM4SF1 TM4SF18 TMOD3 TMSB10 TP53I11 TPR TSPAN14 TSPAN18 UACA UBALD2 UNC5B UTRN VAMP5 VASH1 VIM VWF WFS1 YES1 ZEB1
Column: 41467_2022_30968_MOESM10_ESM.xlsx-Cell_type_specific_genes-c7_266_genes
Caption: genes for each cell-type clusters into a set of cell type-specific genes (ranging from 4**7**)  Supplementary Data 7

Genes (47): ACAN BAMBI BMP5 CCN1 CNMD COL11A1 COL11A2 COL27A1 COL2A1 COL8A2 COL9A1 COL9A2 COL9A3 CRISPLD1 DDR2 EDIL3 EPYC FGFR1 FMOD FOXC1 FRZB GPX3 HAPLN1 IL11RA ITGA10 MATN1 MATN3 MATN4 MIA MMP13 MMP16 MSMP NRK NUCB2 PAPSS2 PIEZO2 PRELP RFLNA S100A1 S100A13 SDC2 SDC4 SLPI SNORC TIMP3 TSPAN4 VASN
Column: 41467_2022_30968_MOESM10_ESM.xlsx-Cell_type_specific_genes-c8_47_genes
Caption: genes for each cell-type clusters into a set of cell type-specific genes (ranging from 4**7**)  Supplementary Data 7

Genes (80): ADAMTS1 APOD ASPN ATF5 BOC C11orf96 C1R C1S C7 CAPN6 CCDC80 CDH11 COL15A1 COL16A1 COL1A1 COL1A2 COL3A1 COL5A1 COL5A2 COL6A1 COL6A2 COL6A3 CRABP2 CTSC CTSK CXCL12 CXCL2 DCN DLK1 EDNRA EGR1 EMILIN1 FAM114A1 FBLN1 FN1 FSTL1 FTH1 GSN HSPA5 IER3 IFITM3 IGF1 IGFBP4 IGFBP5 ISLR ITM2A JUNB KDELR2 KLF4 LRRC17 NFKBIA NFKBIZ NUPR1 OGN OLFML3 P4HA2 PDGFRB PI15 PLAC9 POSTN PPIB RRBP1 SELENOM SERPINH1 SFRP2 SLC2A3 SPARC TBX3 TGFB3 TGFBI TGFBR3 TIMP1 TNFAIP6 TPM4 TPT1 TRIB3 TXNIP VCAN ZFP36 ZFP36L1
Column: 41467_2022_30968_MOESM10_ESM.xlsx-Cell_type_specific_genes-c9_80_genes
Caption: genes for each cell-type clusters into a set of cell type-specific genes (ranging from 4**7**)  Supplementary Data 7

Genes (60): APOC1 APOE CCDC102B CD82 CDK6 CENPF CFH CHODL CLCN5 EIF3E GPC3 H4C3 HNRNPA1 MATN2 MEGF10 MYF5 NACA PARM1 PAX7 PCDH7 PEG10 RACK1 RPL10 RPL10A RPL11 RPL12 RPL13 RPL13A RPL14 RPL23 RPL26 RPL29 RPL3 RPL30 RPL31 RPL32 RPL35 RPL37 RPL4 RPL5 RPL6 RPL7A RPS11 RPS12 RPS14 RPS15A RPS16 RPS18 RPS2 RPS23 RPS24 RPS3 RPS4X RPS5 RPS6 RPS7 SLF2 SMC2 SPATS2L STK26
Column: 41467_2022_30968_MOESM10_ESM.xlsx-Cell_type_specific_genes-c10_61_genes
Caption: genes for each cell-type clusters into a set of cell type-specific genes (ranging from 4**7**)  Supplementary Data 7

Genes (206): ABCD3 ACYP2 ADAM9 ALDH2 ALDH6A1 ALDH7A1 APC APRT AQP4 ARHGAP5 ASPH ATP1A2 ATP1B2 ATP6AP2 ATP6V0E1 B3GAT2 BAALC BCAN BTBD17 C19orf53 C1orf122 C1orf198 CA12 CAMTA1 CCDC85B CD151 CDC42EP4 CHCHD5 CLNS1A CNP CRB2 CREB5 CRISPLD1 CROT CSPG5 CXCR4 DCLK1 DCLK2 DCTN6 DDAH1 DDR1 DOK5 DPP7 DTNA ECH1 EDNRB EEPD1 EFNB3 EMP3 ENHO EPCIP EPHX1 ERGIC3 ETFRF1 F3 FABP5 FAM107A FAM171B FAM181B FEZ2 FHL1 FKBP2 FLNA FZD3 GCA GDPD2 GFAP GLIPR2 GLUD1 GLUL GNAI2 GOLM1 GPM6B GPR137B GRHPR GTF3C6 HADHB HES4 HIGD1A HINT2 HOPX HTRA1 ID4 IFI44L IFI6 IL33 ITGB8 JAM2 KCNN3 LAMP1 LAMP2 LAMTOR2 LAMTOR4 LIFR LIX1 LRIG1 LRP10 LRRC3B LSAMP MASP1 MGMT MGST3 MLC1 MOXD1 MRPL12 MRPL20 MT3 MYC NAXE NCAN NDFIP1 NDRG2 NDRG4 NDUFA2 NDUFAF8 NDUFS8 NENF NFIA NINJ1 NKAIN3 NKAIN4 NLRP1 NMB NME3 NPAS3 NR2F1 NT5C OGFRL1 PAG1 PAM PAX6 PDCD6 PDLIM2 PEA15 PFN2 PGLS PHYHIPL PLEKHB1 PLP1 PMP2 PMP22 PNKD PON2 PPP1R1B PPT1 PRCP PRDX4 PRPS1 PTPRA PTPRZ1 RAB18 RAB31 RAB5A RDX REEP2 RFX4 RFXANK RGMA RHEB RNASEH2C RSPO2 S100B SCRG1 SCRN1 SDC3 SDCBP SDF2L1 SDHC SEMA6A SFXN5 SH3BGRL SLC1A2 SLC1A3 SLC4A4 SLCO1C1 SMIM30 SNX3 SPECC1 SPTSSA STOML2 SYPL1 SYT11 TAGLN TAGLN2 TIMM13 TIMM8B TKT TMED10 TMEM147 TMEM205 TMEM230 TMEM47 TMEM9B TMT1B TNC TRAPPC2L TRAPPC6A TRIM9 TRIP6 TSC22D4 TSPAN7 UBL3 VCAM1 ZBTB20 ZIC2 ZIC4
Column: 41467_2022_30968_MOESM10_ESM.xlsx-Cell_type_specific_genes-CC1_206_genes
Caption: genes for each cell-type clusters into a set of cell type-specific genes (ranging from 4**7**)  Supplementary Data 7

Genes (372): ABHD11 ABHD2 ABLIM1 ADIPOR1 AGTRAP AHCYL1 AHI1 AK7 AK9 AKAP14 ALDH3A2 ANKRD26 ANKRD37 ANKRD66 APOO ARL13B ARL3 ARL4A ARL4C ARMC3 ATP11C ATP2B3 ATP2C1 ATP5IF1 ATP5MC3 B9D1 BAMBI BBS4 BCAP31 BEX3 BMP4 C12orf75 C20orf96 C21orf58 C5orf15 C6orf118 C7orf57 CA14 CADM1 CADPS2 CAPS CAPSL CBY1 CC2D2A CCDC138 CCDC146 CCDC160 CCDC170 CCDC181 CCDC28A CCDC30 CCDC34 CCDC39 CCDC40 CCDC47 CCDC74A CCDC91 CCNO CDC50A CDK5RAP2 CEP41 CERT1 CETN3 CFAP144 CFAP210 CFAP251 CFAP263 CFAP276 CFAP298 CFAP299 CFAP300 CFAP90 CFAP91 CFAP95 CFAP96 CGNL1 CIBAR2 CIMAP1B CIMAP3 CLDN1 CLGN CLIC6 CLMN CLSTN1 CLXN CNTRL COBLL1 COL18A1 COMMD8 COPRS COX6C COX7B COX8A CP CSPP1 CTBS CTSL CXCL14 CYB561 DALRD3 DAW1 DCDC2 DGCR6 DHX40 DMKN DNAAF1 DNAAF11 DNAH12 DNAH6 DNAH7 DNAH9 DNAI3 DNAI4 DNAI7 DNAL1 DNALI1 DPM3 DPY30 DRC1 DRC10 DRC12 DRC2 DRC8 DRC9 DYDC2 DYNC2H1 DYNC2I1 DYNC2LI1 DYNLRB2 DYNLT1 DYNLT2B DYNLT4 DYNLT5 DZIP3 ECEL1 EFCAB10 EFEMP1 EFHC1 EFHC2 EIF4G3 ENKUR ENO4 ENPP2 ENSA EPAS1 ERP29 EVI5 FAM216B FAM227A FAM229B FAM81B FANK1 FBXW9 FGFR2 FHAD1 FOCAD FOLR1 FOXJ1 GALNT10 GALNT11 GALNT5 GCLM GEM GET1 GON7 GPNMB GRAMD2B GRM8 GULP1 HIPK1 HMGN5 HOATZ HSBP1 HSPH1 HTR2C HYDIN IFI27L1 IFT25 IFT27 IFT38 IFT43 IFT46 IFT54 IFT56 IFT57 IFT74 IFT81 IFT88 IFTAP IK IQCE IQCK IQUB ISM2 JHY KCNJ13 KCNK1 KCTD2 KIF27 KLHDC8B LCA5 LIAT1 LRATD2 LRRC23 LRRC46 LRRC73 LRRC9 LRRIQ1 LRTOMT LYN LYPLA2 LZTFL1 MAK MAP3K19 MAP9 MAPK15 MARK1 MCFD2 MDH1B MED25 MICOS10 MITF MLF1 MNS1 MOB1A MOK MORN5 MOSPD1 MRPL58 MRPS6 MSX1 NAA20 NDNF NDUFA1 NDUFA3 NDUFS1 NEK11 NME5 NPHP1 NQO1 NT5DC1 NUDC NWD1 ODF2 ODF2L OMG OSBPL1A OSCP1 OTX2 P4HTM PACRG PAIP2 PCP4 PHTF1 PIBF1 PIERCE1 PIH1D2 PIP5K1B POLR2I PPIL6 PPP1R42 PRDX3 PRDX5 PSENEN PTPRC RAB3GAP2 RAB3IP RABGAP1L RABL2A RABL2B RBBP8 REEP3 REV3L RFX3 RHBDD2 RIBC1 RIBC2 RIDA RILPL2 ROPN1L RPAP3 RPE65 RPGR RRAD RSPH1 RSPH3 RSPH4A RSPH9 RUVBL1 SAMHD1 SAXO4 SAXO6 SERF2 SGMS2 SHISA5 SIL1 SLC13A4 SLC15A4 SLC16A10 SLC16A12 SLC17A8 SLC20A2 SLC22A17 SLC2A12 SLC31A1 SLC35F5 SLC39A12 SLC41A1 SLC4A10 SLC4A5 SLC7A6 SLC7A8 SMIM5 SOD1 SOD3 SOSTDC1 SPA17 SPAG1 SPAG17 SPAG6 SPAG8 SPATA17 SPATA18 SPCS1 SPEF1 SPEF2 SPMIP6 STAG2 STK33 STMP1 STOML3 STOX1 STRBP STRIP2 SULT1C4 SVIP SYNE2 TCTN1 TEKT1 TEKT2 TEX9 TMEM107 TMEM117 TMEM14B TMEM14C TMEM231 TMEM232 TMEM59 TNFAIP8 TRIP11 TRPM3 TSGA10 TTC29 TUSC3 TXNRD1 UBXN10 UQCR10 UQCRB USP51 USP8 VAT1L VWA3A WDR38 WDR54 WFIKKN2 WIF1 WNK1 ZBBX ZDBF2 ZFYVE16 ZMYND10 ZNF487
Column: 41467_2022_30968_MOESM10_ESM.xlsx-Cell_type_specific_genes-CC2_373_genes
Caption: genes for each cell-type clusters into a set of cell type-specific genes (ranging from 4**7**)  Supplementary Data 7

Genes (105): ANKRD12 AP1S1 APLP1 ARK2C ATCAY ATP1A3 ATP6V1F AUTS2 BBLN BCL11A BEX2 BEX4 BHLHE22 CA9 CADM2 CAMK2B CAMK4 CAMKV CCDC107 CCDC112 CCDC28B CDC42 CDK5R1 CDKN2D CELF2 CEP170 CHD3 CLMP COX7A2 CSRP2 CXADR CYRIA DBN1 DDAH2 DPYSL2 ELAVL2 ENC1 EVL FNBP1L FOXG1 FRMD4B GABARAPL2 GAP43 GDAP1L1 GDI1 GNAI1 GNG3 GRIA2 H2AC25 HK1 KIDINS220 KIF5C KLC1 LRRC7 LY6H MAP1LC3A MAPT MEAF6 MIF MN1 MYT1L NARF NELL2 NEUROD2 NEUROD6 NFIB NHSL1 NICOL1 NRXN1 OCIAD2 OLFM1 PAK5 PBX1 PCLO PDK1 PFKFB3 PGM2L1 PLXNA2 PODXL2 POFUT4 PPA1 PPP2R2B RCOR2 RNF187 RPAIN SATB2 SBK1 SLA SPTAN1 SRGAP1 SSTR2 STXBP1 SYP TCEAL2 THRA TLCD3B TSC22D1 TTC9B UCHL1 YWHAG YWHAH YWHAZ ZBTB18 ZC2HC1A ZNF462
Column: 41467_2022_30968_MOESM10_ESM.xlsx-Cell_type_specific_genes-CC3_105_genes
Caption: genes for each cell-type clusters into a set of cell type-specific genes (ranging from 4**7**)  Supplementary Data 7

Genes (11): ADM AK4 ANGPTL4 BTG3 COXFA4L2 GPI SHMT2 SLC16A3 SLC2A1 STC2 TCEA1
Column: 41467_2022_30968_MOESM10_ESM.xlsx-Cell_type_specific_genes-CC4_11_genes
Caption: genes for each cell-type clusters into a set of cell type-specific genes (ranging from 4**7**)  Supplementary Data 7

Genes (17): ACTG1 ARX CALM2 CFL1 DLX1 DLX2 DLX5 EIF4G2 GAD1 GAD2 H3-3B PAK3 PLS3 SCGN SLC32A1 SYNPR TMSB4X
Column: 41467_2022_30968_MOESM10_ESM.xlsx-Cell_type_specific_genes-CC5_17_genes
Caption: genes for each cell-type clusters into a set of cell type-specific genes (ranging from 4**7**)  Supplementary Data 7

Genes (299): ABCC9 ABLIM3 ACSL4 ACTA1 ACTC1 ACTN2 ACVR2A ADI1 AFAP1L1 AGL AGPAT5 AIF1L ALPK2 AMOTL2 ANKRD1 ANTXR2 APOBEC2 ARHGAP10 ATP1B4 ATP2A1 ATP2A2 BAG2 BAG3 BIN1 BLCAP BPNT2 BRD3 C1orf105 C5orf24 CACNA2D1 CACNB1 CACNG1 CAMK2D CAP2 CAPNS1 CASQ2 CAV3 CAVIN4 CCDC141 CCDC43 CDC25B CDC42EP3 CDC5L CDV3 CEP63 CFL2 CHRNB1 CHRND CKM CLSTN2 CNOT6L COBL COL19A1 COX17 COX6A2 CPEB4 CS CSDE1 CSNK2A1 CSRP3 CUL5 CUX1 CYB5R1 DAG1 DCAF5 DCAF6 DDX17 DDX27 DENR DEPTOR DES DESI2 DMAC1 DMPK DR1 DYRK2 EGLN3 EHBP1L1 EIF1AY EIF2S2 EIF3J EIF4E2 EIF4G1 ENDOD1 ENO3 FABP3 FBXO32 FBXW7 FGD4 FILIP1 FITM1 FLNC FNDC5 FOXO1 GAMT GATD3 GATM GJD2 GOT1 GPATCH4 GPC1 GPN3 GRB2 GRSF1 GTPBP4 HIPK3 HJV HRC HSPB2 HSPB3 HSPB8 IL17B ILRUN INKA2 INPP4B INPPL1 ITGB1BP2 ITGB6 ITPRID2 JAM3 JPH1 JPH2 KATNBL1 KIF1B KIF1C KLHL31 KLHL40 KPNA4 KREMEN2 LARP4 LARS1 LDB3 LMOD3 LRRC39 LRRN1 LRTM1 MACF1 MACROD1 MALSU1 MAMSTR MAP1A MAP3K7CL MCU MEF2A MEF2D MIB1 MICU1 MNAT1 MOB1B MRAS MRPL1 MSRB3 MSTN MTLN MTSS2 MUSK MYBPC1 MYBPC2 MYBPH MYF6 MYH3 MYH8 MYL1 MYL11 MYL4 MYL5 MYL6B MYMK MYO1C MYOD1 MYOG MYOM1 MYOM3 MYOZ1 MYOZ2 MYPN NAP1L4 NBPF1 NEXN NMRK2 NPEPPS NSRP1 OCIAD1 OTUD1 PA2G4 PACSIN3 PALM2AKAP2 PARVA PCBP1 PDE4DIP PDHA1 PFKM PITX2 PKIA PLEKHO1 PPP1R14B PPP4R2 PRMT2 PRUNE2 PSEN2 PSMD1 PSMD7 PURB PXN RAB21 RAD23A RAD23B RALBP1 RALGPS2 RALY RAPSN RASSF3 RASSF4 RB1 RBFOX1 RBM24 RELL1 RGS2 RNF217 RPS6KB1 RRAGD RRP15 RTL8C RTN2 RYR1 SCRIB SERTAD2 SETD3 SETD7 SGCB SGCG SHD SHISA2 SIRT2 SLC25A4 SLN SLU7 SMC6 SMPX SMYD1 SNRNP27 SNRPN SNTB1 SNX18 SPTB SRL SRPK3 ST3GAL5 STAC3 STIP1 SUDS3 SUPT5H SYNPO2 SYNPO2L TCEA3 TEAD4 TLCD4 TMEM182 TMEM38A TMEM38B TMOD1 TNNC1 TNNC2 TNNI1 TNNI2 TNNT2 TNNT3 TRDN TRIM54 TRIM55 TRIM63 TRIP12 TSPAN33 TSR1 TTC1 TUBA4A TXLNB UBAP2 UBE2G2 UBE3A UCP2 UGP2 UNC45B USP14 USP47 UTP11 VASH2 VMA21 VSTM4 WDR26 WDR44 WIPF3 XIAP XIRP1 XIRP2 ZC3H15 ZEB2 ZMAT2 ZMAT3
Column: 41467_2022_30968_MOESM10_ESM.xlsx-Cell_type_specific_genes-CC6_301_genes
Caption: genes for each cell-type clusters into a set of cell type-specific genes (ranging from 4**7**)  Supplementary Data 7

Genes (225): ACAT2 AHCY AKR1B1 ANP32E ARL6IP1 ARL6IP6 ASPM ATAD2 ATAD5 BANF1 BIRC5 CALM3 CARHSP1 CBX5 CCNB1 CCNB2 CCT4 CCT5 CDC20 CDC6 CDCA7 CDCA7L CDK1 CDK4 CDKN3 CDT1 CENPA CENPE CENPF CENPH CENPK CENPM CENPN CENPV CENPW CEP70 CHAF1A CHEK1 CKAP2 CLSPN CNBP CNIH4 DCTPP1 DCXR DHFR DLGAP5 DNAJC9 DNMT1 DSN1 DTYMK DUT E2F1 EIF4A1 EIF4EBP1 EIF5A ELAVL1 ENY2 ERH EXOSC8 EZH2 FDPS FEN1 FKBP3 GDI2 GGCT GINS2 GMNN GPX4 GTSE1 H2AX H2AZ1 H2AZ2 HAT1 HAUS1 HELLS HMGA1 HMGB1 HMGB2 HMGB3 HMGN1 HMGN2 HMMR HNRNPA1 HNRNPA2B1 HNRNPA3 HNRNPAB HNRNPH3 HNRNPK HNRNPR ILF2 KIF22 KIF4A KPNA2 KPNB1 LBR LDHB LIG1 LMNB1 LSM4 LSM5 MACROH2A1 MAD2L1 MCM10 MCM2 MCM3 MCM4 MCM5 MCM6 MCM7 MKI67 MPST MRPL11 MRPL51 NMU NPM1 NUDCD2 NUDT1 NUDT5 NUF2 NUSAP1 ODC1 ORC6 PAICS PARP1 PBK PCLAF PCNA PFN1 PIMREG PLK1 PPIA PPP1CA PPP1CC PRC1 PRDX1 PRKDC PRMT1 PRR11 PSIP1 PSMA4 PSMB6 PSMC3 PTGES3 PTMS PTTG1 PXMP2 RACK1 RAD21 RAD51AP1 RAN RANBP1 RBBP7 RFC2 RFC4 RMI2 RNASEH2A RPA2 RPA3 RPL10 RPL10A RPL13 RPL13A RPL15 RPL23A RPL29 RPL3 RPL35 RPL41 RPL6 RPL7A RPL8 RPLP1 RPS10 RPS15 RPS15A RPS18 RPS19 RPS2 RPS23 RPS3 RPS3A RPS4X RPS7 RPS9 RPSA RRM1 RRM2 RTRAF RUVBL2 SAE1 SFRP1 SIVA1 SLC25A5 SMC4 SMS SNRPB SNRPD1 SNRPE SNRPF SNRPG SRSF2 SRSF3 SRSF7 SSRP1 SUPT16H TK1 TMEM97 TMPO TOP2A TPX2 TROAP TUBA1B TXNDC12 TYMS UBB UBE2C UBE2I UBE2S UBE2T UNG USP1 VRK1 XRCC6 YBX1 ZWINT
Column: 41467_2022_30968_MOESM10_ESM.xlsx-Cell_type_specific_genes-CC7_228_genes
Caption: genes for each cell-type clusters into a set of cell type-specific genes (ranging from 4**7**)  Supplementary Data 7

Genes (13): APEX1 ASCL1 CHD7 CORO1C CRABP1 DLL1 DLL3 EIF3E HES6 MARCKS MFNG PCBP4 RGS16
Column: 41467_2022_30968_MOESM10_ESM.xlsx-Cell_type_specific_genes-CC8_14_genes
Caption: genes for each cell-type clusters into a set of cell type-specific genes (ranging from 4**7**)  Supplementary Data 7

Genes (306): ABI3BP ACAP2 AEBP2 AKAP12 ALCAM ANKRD11 ANO6 ANTXR1 APOC1 APOD ARHGAP29 ARID5B ARPC1B ASPN ATF5 ATF6 ATRX BAZ2B BBX BCLAF1 BGN BHLHE41 BICC1 BNC2 BOC BRD4 C12orf57 C1R C1S C7 CCDC102B CCDC80 CCDC88A CCL2 CCN2 CD248 CD82 CDH11 CDK6 CEP290 CFH CHODL CKAP4 CLEC11A CLIC4 CLIP1 CMTM3 COL12A1 COL14A1 COL15A1 COL1A1 COL21A1 COL3A1 COL4A1 COL4A2 COL5A1 COL5A2 COL6A1 COL6A2 COL6A3 CPXM1 CREB3L1 CRTAP CSRNP1 CTSC CTSK CXCL12 CYBRD1 CYP1B1 DDR2 DDX3Y DHRS3 DKK2 DLC1 DNAJA1 DNAJC1 DNAJC10 DSE DZIP1 EDNRA EFEMP2 EGR2 EIF2S3 EIF4B ELK3 EMILIN1 EMP1 ETS1 EVA1B FAM114A1 FAP FBN1 FGFR1 FGFR1OP2 FIBIN FKBP10 FKBP11 FKBP14 FLRT2 FN1 FNBP4 FNDC3B FRMD6 FST GADD45B GAS1 GBP1 GINM1 GLT8D2 GNG11 GOLGA3 GPX8 GUCY1A1 GXYLT2 HGF HP1BP3 HSP90AB1 IFI16 IGF1 IGFBP3 IGFBP4 IGFBP5 IGFBP6 IKBIP IL11RA IL6ST ISLR ITGAV ITM2A ITPRIPL2 KANK2 KCTD12 KDELR3 KLF10 KREMEN1 LAMA4 LAMC1 LHFPL2 LHFPL6 LIN7A LOX LOXL2 LPAR1 LRP1 LRRC17 LTBP4 LUM LUZP1 MAP4K4 MATN2 MDFIC MEGF10 MESD MFAP4 MGP MIA3 MMP14 MMP16 MMP2 MRC2 MSC MXRA8 MYH10 NACA2 NBEAL1 NBPF10 NFIC NFIX NIBAN1 NID1 NID2 NIPBL NKTR NOTCH3 NR2F2 NR3C1 NRP1 OAF OGN OLFML2A OLFML2B OLFML3 OSR2 OSTC P4HA2 PAX7 PCBP2 PCDH18 PCDH7 PCOLCE PDE5A PDGFRA PDGFRB PDS5B PEG10 PHLDB2 PI15 PIEZO2 PLAC9 PLAGL1 PLXDC2 PMEPA1 PNISR PNRC1 POGLUT3 POSTN PRICKLE1 PRRX1 PTP4A2 PTPN13 PTPRD PXDN R3HDM2 RAB34 RAI14 RASSF8 RB1CC1 RBM27 RBM39 RBMS1 RBMS3 RFC1 RPL23 RPL27 RPL30 RPL31 RPL37 RPL39 RPL4 RPS11 RPS12 RPS16 RPS20 RYBP S100A4 SAV1 SCN7A SCN9A SEC24D SEC63 SEL1L SEMA3A SEMA5A SERPINE2 SERPING1 SETD2 SETD5 SF3B1 SFRP2 SFSWAP SKIL SLC38A2 SLIT3 SMAD5 SMARCA2 SMC5 SNX9 SON SPEN SPRED1 SPRY1 SPTY2D1 SREK1 SRP72 SRPX SRRM1 SRRM2 SRSF11 SRSF5 SSR1 SSR3 STAT6 SYF2 TAF13 TARS1 TBX3 TCF7L1 TGFB3 TGFBI TGFBR3 THBS1 THBS2 THY1 TIMP3 TLN1 TLN2 TMEM100 TMEM119 TNFAIP6 TPR TRA2A TSHZ2 TSPYL2 TWIST1 U2SURP UBTF USP16 UTRN VCAN WARS1 WDR43 XPOT ZCCHC24 ZFC3H1 ZFHX3 ZNF503
Column: 41467_2022_30968_MOESM10_ESM.xlsx-Cell_type_specific_genes-CC9_310_genes
Caption: genes for each cell-type clusters into a set of cell type-specific genes (ranging from 4**7**)  Supplementary Data 7

Genes (119): A1BG ALKBH5 ARF1 ATP5MC1 BCAS2 BET1 BRIX1 BUD31 C1orf52 CAMLG CHMP5 CIAO2B CMPK1 COPS3 COQ10B COX7A2L CREB3 CRIPT DCAF13 DDX18 DDX39A DGUOK DNAJB2 DNAJB9 DNTTIP1 EIF3M ELOC EMC7 FAM177A1 FDFT1 GHITM GNAI3 GNL2 GOLGA5 GOLT1B GORASP2 GUK1 HM13 IDI1 IFT20 IMP4 IMPDH2 JMJD6 KLHDC2 KRT10 LAGE3 LAMTOR5 LRRC59 LSM3 MAGEH1 MAP1LC3B MDH1 MED10 MFSD2A MMADHC MORF4L2 MPHOSPH10 MRPL18 MRPL55 NANS NAPA NDUFV3 NOL7 NPRL2 NXT1 PCMT1 PIM3 PIP4P1 PNPLA8 POLE3 POLR2C PRELID1 PSMA5 PSMC4 PSMD13 PSMD8 RAB1A RNF113A RNF181 RNF5 RNH1 RNMT RPS19BP1 SEC11C SEC13 SEC61A1 SEC61B SELENOS SIAH2 SIKE1 SMIM14 SNRPA1 SPSB3 SQLE SRP54 SRPRB SSR4 STRAP SUCO TAF7 TCEAL5 TCP1 THOC3 TIPRL TMED2 TMED3 TMED9 TRMT112 TTC9C TXNL1 UBE2B VDAC2 WDR74 YIPF2 YIPF5 ZCCHC7 ZFPL1 ZNF331 ZNRD2
Column: 41467_2022_30968_MOESM10_ESM.xlsx-Cell_type_specific_genes-CC10_120_genes
Caption: genes for each cell-type clusters into a set of cell type-specific genes (ranging from 4**7**)  Supplementary Data 7

Genes (421): ABCB1 ABCC2 ABCC3 ACBD5 ACE2 ACSL5 ACTN1 ACTN4 ADIPOR2 AFDN AFP AGMAT AGPAT2 AGR2 AGR3 AIG1 AK3 AKR1B10 ALDH18A1 ALDH1A1 ALDH1B1 AMN ANPEP ANXA13 ANXA3 AP1M2 APOA1 APOA2 APOA4 APOB APOL6 ARID3A ARRDC4 ARSL ASAH1 ASS1 ATP10B ATP8B1 AVPI1 B4GALT1 BCL10 BHLHE40 BKGD BMP2K BRI3BP C17orf78 C19orf33 C1orf115 C1orf21 C3 C6orf132 CALCOCO2 CASK CASP1 CASP4 CASP6 CBX4 CCAR1 CCDC69 CCL25 CD2AP CD55 CD68 CD74 CDCP1 CDH1 CDH17 CDHR5 CDX2 CEBPA CEL CEP350 CGN CHMP2B CHMP4B CHMP4C CHP2 CILK1 CISD3 CLDN2 CLDN3 CLDN4 CLDN7 CLRN3 COMT CORO2A CPS1 CREG1 CTNNB1 CTNND1 CTSA CTSS CTSV CXCL16 CYB5A CYBA CYP2W1 CYP3A5 DDC DGAT1 DHRS11 DMBT1 DNAJC22 DNASE1 DNMBP DPP4 DSC2 DSG2 DSP DUSP6 EBP ECHDC2 EDN1 EFNA1 ELF1 ELF3 ELL2 ENOSF1 EPCAM EPS8L2 EPSTI1 ERBB2 ERBIN ERRFI1 ETFA ETHE1 ETNK1 ETS2 F10 F2RL1 FABP1 FAM120A FAM13A FBXO2 FBXO9 FGFR3 FLNB FOXP1 FUCA2 FXYD3 FXYD5 G0S2 G3BP2 GALM GALNT1 GALNT3 GALNT4 GATA6 GBP2 GBP3 GCNT1 GGNBP2 GIPC2 GJB1 GLS GLTPD2 GNA11 GOLT1A GPD1 GPR160 GPRC5A GPX2 GSTA1 GSTA2 GSTO1 GUCY2C HDHD3 HEBP1 HEPH HEXB HKDC1 HNF4A HNF4G HNMT HOXB7 HPN HSBP1L1 HSD17B11 HSD17B2 HSPA1B IFI30 IFNGR1 IGF2BP1 IGF2BP2 IRF2BP2 IRF6 ITSN2 JOSD1 JUP KHK KIAA1217 KIF13B KLF3 KRT19 KRT8 KRTCAP3 LACTB2 LAD1 LAMB3 LAMC2 LASP1 LCOR LDLR LGALS2 LGALS4 LGMN LLGL2 LPCAT3 LPP LRATD1 LRRC19 LSR LTA4H MACC1 MAF MAGI3 MAL2 MAN1A1 MAN2A1 MAOA MAP7 MARVELD2 MARVELD3 ME1 MECOM MELTF MEP1A MGAT4A MGST2 MIDN MKNK2 MLXIPL MME MPZL2 MST1 MT1E MT1F MT1G MT1H MT1X MTHFS MTTP MTUS1 MUC13 MXD1 MYH14 MYH9 MYO6 NABP1 NAMPT NBR1 NDFIP2 NDRG1 NHERF1 NKAP NPTN NR0B2 NR1H3 NR1H4 NR5A2 OLFM4 P2RX4 PAPSS2 PARP4 PATJ PBDC1 PBLD PCK2 PCSK5 PDE3A PDLIM1 PDP1 PDXDC1 PERP PGPEP1 PGRMC1 PHLDA2 PIK3C2A PIM1 PLAC8 PLCB4 PLEKHA1 PLEKHG6 PLIN2 PLS1 PNP PNPLA2 POF1B PPARG PPIG PPP1R3B PRLR PRR13 PRSS8 PTBP3 PTPRF RAB25 RAB3D RABL6 RAD50 RALB RARRES1 RASSF6 RBP2 REEP6 RGN RHOF RNF128 RNF213 ROCK1 ROCK2 RPL36AL RPN2 RPS6KA3 S100A14 S100A9 SCPEP1 SCRN2 SDC4 SDCBP2 SDF4 SERPINA1 SERPINB1 SH3D19 SH3YL1 SIAE SLC11A2 SLC17A5 SLC20A1 SLC25A1 SLC25A36 SLC26A2 SLC26A3 SLC27A2 SLC2A8 SLC30A1 SLC35A3 SLC35D2 SLC37A4 SLC39A14 SLC39A5 SLC44A1 SLC44A4 SLC51B SLC5A12 SLC6A8 SLC7A7 SLTM SMARCD2 SNAP23 SOAT2 SOS1 SPINK1 SPINT1 SSX2IP ST14 STAP2 STARD10 STAU1 STX3 SUCLG1 SUCLG2 SULT1A1 SULT1B1 SULT1C2 SULT1E1 SULT2A1 SURF6 TAPBP TDP2 TES TFEC TFF1 TFF3 TGM2 TGOLN2 THOC2 TJP2 TM4SF1 TMBIM1 TMC4 TMC5 TMED4 TMEM141 TMEM144 TMEM176A TMEM176B TMEM37 TMEM41A TMEM45B TMEM87A TMEM92 TMOD3 TNFSF10 TOB2 TOR1AIP2 TPD52 TRABD2A TRIB1 TRIM38 TSPAN8 TXN UGDH UGT8 USH1C USP12 VAMP8 VIL1 VMP1 VPS13A VPS13C VPS4B WASHC4 XDH YY1 ZBTB38 ZBTB7A ZKSCAN1 ZMYND8 ZNF160 ZNF827
Column: 41467_2022_30968_MOESM10_ESM.xlsx-Cell_type_specific_genes-CC11_421_genes
Caption: genes for each cell-type clusters into a set of cell type-specific genes (ranging from 4**7**)  Supplementary Data 7

Genes (22): AFAP1L1 CDH15 CDKN1C CRYAB ERBB3 FILIP1 GAPDH GDF15 IL32 KLF5 KLHL41 LRRFIP1 MEF2C NEB NEFM NES PALMD PMAIP1 SEPTIN4 SGCA TNNT1 TPM3
Column: 41467_2022_30968_MOESM10_ESM.xlsx-Non-cell_type_specific_genes-c1_23_genes
Caption: genes for each cell-type clusters into a set of cell type-specific genes (ranging from 4**7**)  Supplementary Data 7

Genes (15): APLP2 CLU CRYAB CST3 EZR GPM6B ID4 ITGA6 MGST1 NELL2 PCP4 RAB11FIP1 RBM47 S100B SOX2
Column: 41467_2022_30968_MOESM10_ESM.xlsx-Non-cell_type_specific_genes-c2_15_genes
Caption: genes for each cell-type clusters into a set of cell type-specific genes (ranging from 4**7**)  Supplementary Data 7

Genes (26): ANK2 BEX1 BEX2 CADM1 CCND1 CHGA CHGB CHRNA3 DST ELAVL4 ERBB3 GAP43 KIF21A MAP7 MCAM MLLT11 NEFL NEFM NRXN1 S100B SCG2 SCN9A STMN2 STMN4 SYT1 UCHL1
Column: 41467_2022_30968_MOESM10_ESM.xlsx-Non-cell_type_specific_genes-c3_27_genes
Caption: genes for each cell-type clusters into a set of cell type-specific genes (ranging from 4**7**)  Supplementary Data 7

Genes (32): ANK2 CALM1 CAMK2N1 CKB CLU CST3 EFNB2 ELAVL4 EZR GAP43 GPM6B ID4 IGFBP2 KIF21A KIF5C MAP1B MEF2C MLLT11 MSMO1 NELL2 NRCAM NRXN1 PPFIA2 SCG2 SOX2 SOX5 STMN2 STMN4 SYT1 TMSB4X TOP2A UCHL1
Column: 41467_2022_30968_MOESM10_ESM.xlsx-Non-cell_type_specific_genes-c4_32_genes
Caption: genes for each cell-type clusters into a set of cell type-specific genes (ranging from 4**7**)  Supplementary Data 7

Paper: PMC9187732 (part 1 of 2)
